Paper: PMC10844117
Gene lists read by software from the paper's tables and supplementary files (Rummagene). Names were converted to human gene symbols, whatever the organism studied; row order is not kept.

Column: mmc1.pdf-0-Taqman_Gene_Expression_Assay
Genes (16): ABCB10 CCL2 CCL3 CCL4 CD68 CXCL1 CXCL2 CXCL5 CXCR2 ELANE ICAM1 IL10 IL6 MPO SELE SELP
